Paper: PMC9173986
Gene lists read by software from the paper's tables and supplementary files (Rummagene). Names were converted to human gene symbols, whatever the organism studied; row order is not kept.

Column: ECAM2022-4766987.nxml--Compound_number
Genes (12): BBS9, C12orf57, C2, C3, C4A, C5, C6, C7, C9, PLAC8, SUPT20H, TBL1XR1
